Paper: PMC7770127
Gene lists read by software from the paper's tables and supplementary files (Rummagene). Names were converted to human gene symbols, whatever the organism studied; row order is not kept.

Column: fnut-07-604328.nxml--Gene
Caption: et al. (25). The primer pairs for amplification of target genes are presented in **Table 1**  Primer sequences used for real-time PCRTFR1HSPB1SLC7A11GPX4GAPDH
Genes (5): GAPDH, GPX4, HSPB1, SLC7A11, TFRC
